Gene lists read by software from the paper's tables and supplementary files (Rummagene). Names were converted to human gene symbols, whatever the organism studied; row order is not kept.

Genes (280): TBX5, CKMT2, TLR4, TGFB2, AK1, PFKFB3, KDR, ICAM1, PDHB, IER5, CCR2, AR, PYGM, GLUD1, FSCN1, CXCL8, IL13RA2, FBP1, EHHADH, TYR, TLR2, TLR3, MYLK, EFNB2, GCK, ACVR1, NFKB2, LITAF, ADH5, LDHA, PCK1, BMAL1, APLP2, INSR, RHOA, PGD, KCNA3, PTK2, SLC5A1, ENG, CYGB, IFNGR2, IRF1, HAND2, ALDH2, IGF1, IGFBP1, IRF2, NOS2, GPAT3, CGN, SLC2A1, AZIN1, FAS, CCR9, YWHAB, CTNNB1, IL11RA, DIO2, ACVR2A, VEGFD, MGAM, TNN, SLC15A1, IRF8, HAGH, P2RX1, ANPEP, RAB1A, HNF1A, HSPE1, OGDH, IL2, IL18, ARFGAP2, ACTB, CCND1, CLDN22, EEF2, IL13, MMP2, PRKAG2, JUN, ME1, OCLN, ACLY, NT5C3A, IL12RB2, EPAS1, ENO2, ATP2A2, TMPRSS15, PC, IL1B, EGR1, GYS1, MYL4, EPHX2, CNDP2, TOP2B, MYBPC3, ECE1, FH, LDHD, CAMK2G, GALT, AMY2A, IFNAR2, CASQ2, PSEN1, ACTN1, FLT1, GPD2, TGFBR2, IRF3, MYH11, GLUL, ATP1B1, ROR2, CLDN24, NOS3, LPL, IDH2, ENO1, TIMD4, PBRM1, CD3D, STAT3, PDGFRA, EGFR, CD36, IGF2BP3, HOXA3, BMPER, TALDO1, HAND1, BMAL2, ARPC1B, HBA2, PFKM, ANKRD1, ACE, GATA4, NCAM1, IL4, CS, PPP1R8, HBE1, LBR, IRX1, IFNA1, IL7, ACAA1, AIMP1, HK2, ZC3H15, CRAT, PGM1, CCL16, GBE1, PHF20L1, EDNRA, MAPK9, ALDOB, HDGF, PKM, DES, IFNA2, GHRHR, PHF14, SUCLG1, MDH1, TLR1, SDHB, PDGFA, SOD1, IRX4, UCP3, IRF6, IL10RA, FSTL1, GHITM, TNNC1, TLR5, IFNG, GAPDH, THRB, NPPA, CDKN1B, HADH, MYH7B, TBX20, IL10, ELN, TNS1, MTPN, TKT, IL1R1, HBG1, HYOU1, SI, HMOX1, CXCR4, CCN2, CPT1A, NR2F2, SELE, IL5, PYGL, XPNPEP1, CCR5, IGFBP2, NR3C1, JAK2, IRF4, MX1, SOD2, IL17RA, MYH7, TNC, ACACA, TGFBR1, IL2RA, ACADS, IL3, NUDT7, HBB, GSK3B, SPARC, KCNG2, ZYX, IDH3A, CLDN19, HIF1A, HK1, STAT4, PLN, PDK1, THRA, INHBA, DBH, SOX4, IL15, UGP2, GHRH, STAT2, HBZ, GHR, IRX2, JAM3, RNASEL, CCL5, CDK2AP1, PPP2CA, RARB, TH, CXCR1, EDN1, TLR7, ID2, DIO1, WNT2, AGTR1, ACTA2, G6PC2, RAP1GDS1, IL6, CSF2, GPI, KIF3A, DCN, VEGFA, MYL9, HOXA13, ACSS2, UGDH, NKX2-5, PHKB, MDH2, KCND3
Column: pone.0030323.s007.xlsx-Fold_Change_P_value-Unnamed_1; pone.0030323.s008.xlsx-Fold_Change_P_value-Unnamed_1; pone.0030323.s006.xlsx-Fold_Change_P_value-Unnamed_1
Caption: up-regulated due to continual MOS intake followed by LPS challenge (Tables 3 and S1, **S2**)  Fold change and P values of gene expressions due to prebiotic and antibiotic in liver tissues of non-challenged control and LPS-challenged birds.(XLSX)  Click here for additional data file

Paper: PMC3260269
